Paper: PMC10776631 (part 4 of 4)
Gene lists read by software from the paper's tables and supplementary files (Rummagene). Names were converted to human gene symbols, whatever the organism studied; row order is not kept.

Column: 41467_2023_44186_MOESM2_ESM.xlsx-Sup_Data_4-gene
Caption: We used cellranger-arc 2.0 (**1**)  Supplementary Data 1-13
Genes (738): SLC5A2 CRADD NFIB CHMP2A WWTR1 UBE2H NDEL1 A1CF TMEM135 RORA WASHC2A CACHD1 PRDX6 ZFYVE26 HEATR4 ATP5MG STAT6 DMGDH KIDINS220 ZMYM6 KRAS RPLP2 MT-ATP8 ATXN2 HPD RPS4X HNRNPH1 HP1BP3 EPC2 RERE SLC44A4 GLCE PLS3 HERC4 TTC21B SLC27A6 DAB2 PEAK1 PPP3CC WAC XPO1 MT-ND4 LMTK2 ATE1 PPEF2 SLC16A4 IPCEF1 FGFR3 GALNT11 ITCH MLLT10 KIAA1614 LNX2 INTS3 TRIT1 WDR19 SATB2 STXBP6 HBS1L HIPK2 ZFR TCAIM ISCU GPAT3 FIGN ZNF462 ITSN1 ATP11B RGL1 TMEM117 KCNJ16 ANKRD17 TAF1D ADGRL3 WASHC4 SUSD6 COL27A1 WFDC2 FMO5 MAP4 SPAG9 TENT4B PTGR2 MGAT4A OSBPL8 FKBP8 ATXN2L UBR3 EPS8L2 PHACTR4 RAB3IL1 PLEKHA6 TMTC4 ASPH GCLC SAT2 TBC1D15 PDE8A ATP6V1B1 PPP1R16B HSP90AB1 ERRFI1 MTMR11 CACNA1C SLC6A6 GRAMD2B ITGAV ALDH1L1 RREB1 FREM1 WRN GAREM1 PLEKHA5 GRB7 ATXN7 NACA SLC16A12 ABCB4 ALPL AIFM2 MORC3 AK4 PCID2 EHMT2 EFNA5 DHX9 PROZ UBR5 BICRAL ACADVL SLC44A1 HERC1 UBL5 LRIG3 ESRRG RCOR1 SHPRH ARHGEF11 CCDC57 TRIM33 SNX14 TAB2 FAM168A TPI1 PRPF40A MALT1 DLG1 GPHN SAFB2 NADSYN1 MT-ATP6 SLC22A12 KLHL24 TRMT11 ATRNL1 ANAPC11 GKAP1 LPIN1 UBE2R2 YWHAB MLH3 MT-ND3 PRP4K EXOC1 PATJ MACF1 ASAP2 PTP4A2 CALD1 ATP6V0C ABCC4 BTAF1 PARD3B SHROOM4 GLCCI1 SLC5A6 PDE6C PALS1 ARHGAP21 CLTRN PPM1B CNKSR3 NEXMIF RAB17 CPNE4 UCKL1 EEF1A1 TMEM106C STON1 ERCC6 ERGIC2 MYO6 TRAPPC5 HNRNPDL IFT81 SIPA1L1 PRTFDC1 DACH1 YBX3 DPYS SRSF4 SLC23A3 ZNF280D FHIT EPS8 ELL2 PABPC1 RBM26 USP40 STRADB ATP5PD ATP10D EWSR1 STX3 JAK2 SLC15A2 PTPRS SUFU TCF12 AP3B1 USP15 SLC7A7 AADAT UBXN4 ACVR2A PDXDC1 BRWD1 FXR1 NFIA MYLK EPB41 PPP2R5E PTGES3 CLTC DGKZ NOCT GCC2 NDRG1 ADD3 GPR160 KYAT1 RPSA CEP89 LEKR1 GRB10 NUMB MVB12B LRRN2 LIMCH1 MLXIPL RUNX1T1 MRTFB XYLB RPL9 NPR2 ZDHHC13 NSMAF ANKRD11 DIO1 CD59 SLC22A8 REV1 KLF12 ADRA1B FUS FAH PCCA DMTN SLC13A3 SALL1 SPICE1 RPL4 LRRC8B UBR4 ATP11C AGXT2 FKBP1A SPATA7 MCF2L UBE3B PPIA GPALPP1 ZNF521 HUWE1 GPCPD1 ZXDC SLC6A19 RANBP17 PHLDB2 RPS6KA5 GALNT18 RPL36AL KDM2A RGN PEX5 FGFR4 DHTKD1 HACD1 LRRC19 RAP1GDS1 RNF145 RPS14 NR1D2 CMBL UTP20 THADA TPCN1 GRTP1 GNB5 DIP2C PDPK1 PPP6R2 CPSF7 PLXNB2 IFT122 SUCO CA12 PMM2 CUX1 HNRNPD HIBADH RBM47 IQSEC1 CAMKMT PER3 P4HA2 TTC39C DNAJB14 C9 RPRD2 DAO PLEKHA1 FBXO11 DIAPH2 CLK4 ANKH ASH1L ETNPPL SERPINF2 NBR1 L2HGDH RLF LYRM4 PARD3 LARGE2 MBD5 MTMR3 ATG2B EVI5 ITGA6 RPL28 BAIAP2 ARID5B NRIP1 NDUFA13 DDX39B POLD3 CSPP1 PPP6R3 SHROOM2 ABCD3 HERC3 QTMAN SWAP70 ALS2 CLMN MAST2 HSPA4L MEIS2 ACSL1 BNC2 STRIP2 ZCCHC7 DOCK9 RPL35 CREB1 FGGY UBAC2 SNRNP70 UPB1 ASIC2 RICTOR SLC51A NCOA2 PNISR MT-ND4L SLC12A6 CNOT1 ESCO1 MT-ND5 TTC14 SRPK2 SERF2 ENOSF1 MICOS13 HDAC6 SLC10A2 ADAMTS16 LIFR ZFAND3 BAZ2B NUDT13 ABCB1 AMBRA1 MSRA CBR4 KCNJ15 SNX9 CHRDL1 DAP3 ABLIM1 DYNLL2 HNRNPA2B1 NOX4 GATAD2B FBXL4 SIGIRR ACSS2 KLHL20 GAPDH UMAD1 DNAJA1 PLIN1 ENPP2 SRPK1 SNX29 SLC25A27 FOXP1 HELB RESF1 NPHS1 ORC2 MAST4 SCTR LARP4 NGRN ZNF644 SLC25A6 KRIT1 ZC3H7A EIF4E3 NUFIP2 MT-ND1 SORBS2 NEK1 NDUFB2 DCUN1D4 MARCHF7 TMEM131 ABCA1 TRPM6 TNS1 AP1AR MON2 ZNF827 PDE7B FUBP1 KANSL1L CLU RPS15 PCSK5 KMO VMP1 CCDC138 UBXN2B ZEB1 TMTC1 HIVEP1 MCTP1 PARG TMEM68 DPY19L3 GRAMD1B NDRG2 MYO7B EIF5A ADHFE1 SLTM RPS20 ARHGAP32 SMG1 RAB11FIP3 MAF COBL SFXN5 SLC25A45 GBF1 PRPF39 DMXL2 FRMD4B SLC9A3 RUFY3 PIP5K1C PXK FARS2 CDADC1 HNF4A ANKRD28 AFF1 MSH3 GNAS SNX2 ROMO1 CDKL1 CDK14 PKN2 PLEKHA7 SLC26A1 PTER CRYM CSAD VPS13D PKM PHLPP2 SLC22A5 IMMP2L VPS13C ATP5MC2 RFX3 SRSF2 FAM151A GDAP2 RPS12 TASOR NMRK1 SREK1 TNFRSF21 FAM193B DCAF11 SCNN1A SLC34A1 SLC5A10 MPP7 DAZAP2 ZMYM4 GK HECTD4 EPC1 MAPK6 TMEM213 HSPD1 CES1 PIKFYVE SLC17A1 PHRF1 WDR26 SCMH1 PTBP3 CLUH SBF1 SLC19A3 LAS1L RNASEH2B RSRC1 MT-ND2 DENND1A PHF20L1 GLIS1 ARID1B SP3 CPNE8 CDH6 SUCLG2 RUNDC3B CLDN10 RPS7 NCOA7 RMDN1 CPSF6 TINAG SLC47A2 EZR LRRK2 IDO2 SLC25A30 ZDHHC17 PRSS57 NEK4 NDUFA5 TRAF3IP2 PITPNC1 SPRED2 HAO2 MORC4 LDHA NCOA1 ARHGEF28 SH3D19 PDE1A FUT8 ETFB QKI NFXL1 CGN NOTCH2 HPN FNIP2 CERT1 PTPRD PTGER3 ZC3H11A GLDC LRRC8D MARCHF6 SFXN1 FAU SLC13A1 MAP3K1 PPP1R10 ATP13A4 GTF3C2 BHMT2 KDM3A ZMYM2 RBMS3 RPL7A GLIS3 FRS2 BCAS3 ZNF608 MAP4K5 FAM149B1 SLC16A7 ELOB ATP5PF MTSS1 SLCO1A2 STRN3 WDFY3 PER1 CNDP1 METTL25B MAP2K5 ACSS3 ZFAND5 WWP1 VAV3 IGSF11 KANSL1 KDM1B INSR RPL3 SLC37A4 HLF SLC2A11 EIF4ENIF1 ITPR2 SRSF5 PSME1 XPO5 MPDZ MAPT SIK2 CPEB2 CALM2 NIPBL ERCC5 RFFL ARIH2 CLK1 PCF11 REPS1 KIF12 HIP1 PANK1 TRIM9 AFAP1L2 NECTIN3 NRG1 ERBB2 PKLR SH3TC1 INPP5J DTNBP1 HOGA1 SLC16A10 SFXN2 SLC12A1 USP9X ARHGAP44 PDGFC NDUFS5 SLC25A26 UACA WDR72 SLC22A7 JARID2 SOX6 IFT88 NDUFS8 ADCY6 SLC5A8 DPEP1 ARHGAP6 SGPP1 MME ELOVL5 STEAP2 WDR35 AFMID TRPS1 SLC4A4 MAOB LRBA RFX7 GJB6 YLPM1 IRF2 PARN ZCCHC4 NR6A1 SRRM2 STK39 TNS3 PPP2R2D DCP2 VPS13B ASXL3 HELZ PER2 PAM MAP7 PBX3 DLC1 PRKN ANK3 P4HA1 CD74 RRAS2 NDUFV1 NHERF4 ANKIB1 SLC28A2 GSTZ1 ATP5MC1 MIGA1 THRB DCAF17

Column: 41467_2023_44186_MOESM2_ESM.xlsx-Sup_Data_4-gene_convert
Caption: We used cellranger-arc 2.0 (**1**)  Supplementary Data 1-13
Genes (1057): UBLCP1 PCCA ST6GALNAC3 VPS13D CREB1 AFF1 G6PC1 RPS16 ASPH DMTN TCAIM GLDC SLC16A12 BCAS3 TNS3 WWOX SLC23A3 THOC1 WAC ASAP2 CCNL1 MKLN1 CLU SLC12A6 A1CF TRIT1 CDH6 RUFY3 ARHGAP32 NDUFB2 RPL19 SLC28A2 MLH3 SLC2A13 XPR1 OAZ1 RPS13 CUBN GRB10 TNRC18 DEFB1 RPS12 MORC3 CACNB4 KYAT1 FUBP1 SMDT1 HIVEP1 TRAF3IP2 FAM193B RNF145 SHPRH GBF1 RPS23 ENOSF1 NDUFA13 PAXBP1 FBXL7 AGL TASOR GDAP2 DTNBP1 MT-ND1 TTC39C YBX3 IFT122 HS2ST1 NABP1 SAFB2 ZRANB2 DGKZ ACACA ITCH DNAJB14 MAT2B NDUFA12 COPE FARS2 NBR1 RPL23 ATRNL1 MORC4 CRADD ATXN7 SCMH1 MRPL34 RERE EZR ACTB ATP10D HSP90AB1 SLC25A27 NACA KLHL20 EEF1B2 SIK2 NEK1 ACSS2 ADRA1B COG3 GPHN TRPM6 SUCO UBR5 CUL4A SIPA1L1 RPL27A NFIB ATXN2L HPD CEP89 FOXO1 FAH FGFR4 DDX17 BICRAL NRG1 GTF3C2 EIF4ENIF1 ZC3H7A RPL22 PRPF39 TBC1D19 GSTZ1 PACC1 RGN VMP1 BICC1 MAPK14 NIPBL RMDN1 HDAC6 FKBP1A NFIA EHMT2 YWHAB WRN RPL3 TRMT11 EEF1A1 PFKFB4 XPO5 DPF3 TBC1D15 RNASEH2B SLC27A2 CLK1 RAB17 MAST2 RBM26 STRADB OST4 XPO1 MYO6 LYRM4 DECR1 FUT8 ITSN1 ELOB MECOM RPS6 PHLPP1 CMBL ARHGEF28 MT-ATP6 BHMT2 PIP5K1C CERT1 ASXL3 ARHGAP44 HP1BP3 PKLR PDK4 PPP6R3 CLCN3 CLMN S100A11 EWSR1 CCDC57 ATP5ME RPL5 EVI5 CACNA2D3 TMEM117 TMEM68 FKBP8 SPATA7 TPI1 STK39 ZCCHC7 MARCHF7 SMAD4 MTMR11 CALD1 ASPA GOLPH3 ALPL PCID2 SNX14 NDUFA2 SLC25A30 SLC22A5 SRSF2 SLC17A1 DCP2 SH3D19 ZMYM2 CPSF7 LIFR IMMP2L DOCK9 DPYD ATP5F1A AMN SLC25A39 ZDHHC13 FAU MAN1A2 UBAC2 CD63 SPAG9 DHTKD1 AP3B1 NEK4 ALDOB MCCD1 FIS1 MAOB HNRNPH1 LNX2 NDRG1 PHACTR4 PRPF40A PHF20L1 STRIP2 GATAD2B NSMAF DIAPH2 GPC6 TSPAN1 HERC4 MT-ATP8 PPP2R5E PIKFYVE ATP6V1B1 HOGA1 WASHC4 PALS1 SPICE1 WASHC2A WDR35 PPP1R16B ETNPPL OSBPL1A RPS6KB1 IRF2 PDE1A MAP3K1 NPR2 ATP11B SAT2 RPL7 PTP4A2 SRRM2 RAB3IL1 MAPRE2 TRABD2B ITM2C GJB6 EPB41 SLC22A12 PITPNC1 PDE8A PAM NEXMIF CCDC138 DDX39B ATP13A4 MT-ND3 QTMAN FGGY PRSS57 IGSF11 NDUFA11 SLC27A6 XYLB RCOR1 MTUS2 ZNF280D ARHGEF11 ANKRD17 TOMM7 AFMID UCKL1 PON1 MGAT4A SHPK NDUFB11 PBX3 NCOA2 TMEM213 NDEL1 SCNN1A HIP1 TSPAN5 CHORDC1 ASH1L LRRK2 ATP11C RPS6KA5 UTP20 ATP2A2 DHX9 RPL8 CSPP1 VAMP8 DLC1 FXR1 COXFA4 ERCC5 PDXDC1 SYNJ1 NDUFB9 SLCO1A2 CLUH ALDH1L1 FIGN ABCD3 NOCT PHRF1 DNAH10 ADGRA3 ACVR2A AGXT2 RPS20 DPY19L3 MAST4 DACH1 RPL12 CLPX PDZK1 SUCLG2 PPP1R10 SATB2 ARHGAP6 HIBADH HMGB1 ZC3H11A AADAT ANAPC11 VPS13B NR6A1 YLPM1 SCTR CBR4 ZCCHC4 PLCL1 UBXN4 CACNA1C PPID MAPT CPSF6 TRAK1 ARHGAP10 GRTP1 SMPDL3A MAP2K5 PER3 UMAD1 MCF2L RPL14 SLC25A26 SH3TC1 HSPA4L RPS9 MLXIPL NRIP1 FBXL4 MAP4K5 NDUFC2 COBL TPCN1 ISCU GRAMD2B RBMS3 NARF PLXNB2 FRAS1 CIDEB FOXP1 MAP7 CDHR5 SLC34A3 ERRFI1 CD81 TMEM106C HNF4A STEAP2 LARP4 KRIT1 DAZAP2 NECTIN3 RPL10 WDR26 RESF1 KCNJ15 ZFYVE26 UBXN2B ATP6V1F SRSF3 IQSEC1 TMSB4X UBR1 ADAMTS16 SLC13A3 DHX15 LRRN2 COL19A1 MYLK NGRN MON2 TPT1 ATP5MC2 ORC2 FAM168A ADK PKHD1 MARCHF6 DYNLL2 LAS1L UBR4 TNS1 TBC1D12 USP15 ROR1 MYH9 MAF SLC6A19 LRP6 SOX6 ARIH2 EIF4E3 UCP2 RPS15 NDUFA1 UBR3 USP40 CHRDL1 ARID5B SLC13A1 ANKRD11 SRSF1 TCF12 SFXN2 DNAI7 LDB2 SBF1 DNAJC1 CD59 INTS3 PLEKHA1 WFDC2 CPNE8 INPP5J CPNE4 DCAF17 MTMR3 TRIM9 GLCCI1 SLC37A4 TTC17 PSME1 EPS8L2 RPS14 DLG1 TRPS1 GNA13 OGA RACK1 RPL36AL SFXN5 LRBA KL CFL1 PCF11 FGFR3 STRN3 LDHA ST8SIA6 FBP1 CPVL KIAA1549 ACOT12 AK4 ZMYM6 DNAH2 GCC2 P4HA1 PSMA7 CHCHD10 SLC25A45 ZFAND5 SHROOM4 PLEKHA7 ACTG1 SMAD3 ELOVL5 ATP5F1E ACSS3 RORA SRPK1 EXOC1 REV1 CALM2 PTMA SRSF5 SLC4A4 KIF12 DNAJA1 ACSL1 MYO7A SPG11 ENPP2 ATP5MJ AQP2 PEAK1 FNIP2 LEKR1 DCAF11 RAB11FIP3 WDR72 ETNK1 ARHGAP35 SLC5A11 DIP2C CPEB2 PABPC1 PPM1B SLC5A2 GALNT11 RFX3 SLC25A13 CHN2 SLC12A2 IPCEF1 TAB2 MT-ND2 SRSF6 MME NOTCH2 LDHB MAGI3 TLE5 ANKRD28 DENND1A HELZ REPS1 RFFL PPM1L CSAD ATP6V0B SIGIRR EXOC5 PHLPP2 GPAT3 TTC21B PRKDC ZNF608 ESRRG RPL29 GSN KRTCAP2 ERGIC2 INSR EPC1 ADCY6 RPS5 RPL35 PRDX5 STX3 MCTP1 UBE3B PKM ERBB2 P4HA2 CLTC PDPK1 ATXN2 KIDINS220 SLC25A21 CLTRN TRIM33 ROMO1 DPP4 DCUN1D5 NDUFS6 GPR137B KLHDC10 TTC14 SERPINF2 RREB1 FRMD4B ATP6V0C SLC22A7 PPIA ATP5PF ATP5MG MVB12B GK ANKIB1 SLC19A3 PDHA1 TMEM131 HERC1 ENPP1 LMTK2 BAZ2B AP1AR CHMP2A SLTM UPB1 RPL18 PDE7B ZMYM4 CDKL1 RNASEK IFT81 RAB38 NDRG2 NUFIP2 SESTD1 SNRNP70 GAPDH NUDT13 SLC22A6 SNX29 PNPLA7 DAP3 RPL13A METTL25B PKN2 ABCC4 CDADC1 EIF5A HNRNPDL ZFAND3 CHIC2 RPS3A ANK3 MLLT10 RAP1GDS1 GPM6A PPP2R2D VPS13C SGPP1 ANKH OSBPL8 MAP4 PPP1R21 NCOA1 BAIAP2 SALL1 ITGAV C9 XPOT SFXN1 RICTOR COL27A1 GGT1 DPYS MT-ND4 RPSA EPS8 PER1 VPS52 CA12 GLIS1 UBL5 PARD3 WWTR1 ZNF644 CNKSR3 LRRC19 RPS8 PRKN ACADVL LRRC8D STAT6 SLC22A8 NOX4 PLIN1 FNIP1 ASB4 ABCA1 USP9X WDFY3 GALNT18 HLF MAPK6 THRB BRWD1 SPP1 PPEF2 CALR PTGER3 SERF2 TENT4B NET1 PCSK5 CLSTN2 SHROOM2 DNAH6 PCK1 KDM1B CAT FARSB SLC5A8 TSPAN9 SMG1 ITGA6 MCC MYO5B RPS11 CUX1 L2HGDH FUS PANK1 PRDX6 SLC5A12 PDE6C JAK2 EEF1G SRPK2 RPL18A AIFM1 PSMC6 RLF SLC5A6 CD74 ATP5F1B SUFU RPL26 PMM2 LRP2 NDUFB10 DAO RSRC1 RABAC1 GABARAPL2 EIF1 CACHD1 NUMB DPEP1 TMEM244 IFT88 EEF2 GPC4 AMBRA1 UBE2H NDUFS8 PTGR2 FBXO36 PRODH2 ABCB1 LRIG3 MEIS2 FYB2 BTAF1 SLC10A2 MYL6 FRS2 NDUFA5 HGD WWP1 FREM1 BNC2 ADHFE1 ELL2 PATJ GLIS3 SLC13A2 EFNA5 KDM2A ATP5MC1 B2M PTBP3 UBE2R2 GCLC ALDH6A1 SLC5A10 LRRC8B IDO2 DCUN1D4 SREK1 BCAM HNRNPD RANBP17 MACF1 INVS MTSS1 PHLDB2 SLC7A7 DNAJC13 KIAA1614 CES1 DENND5B TUBB4B MSH3 VAV3 ATP5PO ATF4 CERS6 MT-ND4L TMTC1 SGK1 ALDOA ATP5MC3 GPR160 ACOX2 RPS4X PGPEP1 SLC25A6 PEX5 MPDZ ESCO1 HEATR4 CDH2 CGN PGAM1 MSRA GNAS MPP7 SLC22A2 PXK ABCB4 RUNDC3B RPS17 ARHGAP21 DMXL2 KLF12 FBXO11 PROZ R3HDM4 ZNF827 GATM RAPGEF2 NDUFB8 NMRK1 GGT5 PARG TAF1D RPL13 XRN2 GRB7 RPL9 PLEKHA6 SLC25A20 ZDHHC17 PPP6R2 RPLP2 ALS2 CLK4 SLC44A4 WWC2 SLC44A1 PRP4K FMO5 STXBP6 ITPR2 GNB5 SLC25A1 MRTFB RPL7A PICALM SLC3A1 RPL28 CRYM FRY PDGFD TMTC4 LIMCH1 PRTFDC1 SMC4 NDUFA6 VIPAS39 HECTD4 ATP5PD GLCE WDR19 RBM47 NDUFB7 TNFRSF21 ETFB GPX1 LPIN1 RPLP0 CHCHD2 SLC12A1 VTI1A PTGES3 HNF1B CD9 NPHS1 ZFR PTPRD NHERF4 NFXL1 FAM149B1 KANSL1 RPS18 ABLIM1 NCOA7 GRAMD1B UXS1 RPL11 MALT1 ERCC6 RPRD2 UBA52 PER2 PARD3B KCMF1 SYNPR AFG1L HACD1 SLC2A11 USP24 TIMP3 PDGFC ENO1 FAM151A GAREM1 RFX7 EID1 ZNF521 TBC1D22B SLC26A1 SLC51A MSL2 NADSYN1 HADH CNDP1 HBS1L MBD5 KCNJ16 DAB2 CNOT1 JARID2 TSHZ1 GCLM PDK3 PLS3 ATP5IF1 AIFM2 SOS2 TMEM252 POLD3 SPRED2 SLC34A1 HELB DECR2 NR1D2 GPD2 SORBS2 KANSL1L FAM171A1 SLC15A2 LARGE2 SLC9A3 RPS3 IGFBP7 MYO7B CTSD NDUFS5 KIF21A TINAG RRAS2 HUWE1 SMURF2 ASIC2 CLDN10 RNF114 MT-ND5 FHIT PFN1 HYKK ZNF462 ADD3 SLC7A8 SNX9 ATE1 RUNX1T1 AFAP1L2 STON1 MAP2K6 SLC16A4 TMEM135 MICOS13 USP33 GKAP1 SLC33A2 HAO2 HNRNPA2B1 GPALPP1 PTER UACA THADA PNISR CAMKMT MIGA1 SP3 SLC16A7 ADGRL3 SUSD6 PPP3CC NDUFV1 HIPK2 RGL1 PTPRS IGF2BP2 SRSF4 CDK14 ATP8B3 ATG2B KDM3A HPN SLC47A2 EPC2 ZEB1 PTH1R NAE1 TRAPPC5 GPCPD1 ARID1B KRAS KCTD3 BTBD9 HERC3 RPL4 PLEKHA5 SWAP70 PTPN2 SLC6A6 SLC16A10 PARN DIO1 HSPD1 SNX2 RPS7 KLHL24 HSBP1 KMO DMGDH SLC60A2 QKI RYR3 ZXDC
